Gene lists read by software from the paper's tables and supplementary files (Rummagene). Names were converted to human gene symbols, whatever the organism studied; row order is not kept.

Genes (35): ALS2, BEX4, C10orf71, CARF, CDH23, DNAI7, DOCK10, DRP2, ESPNL, HSPA6, IGFBP2, JRKL, KCND1, MCF2, MPP4, MT-ND4, MTMR2, NRSN2, NYAP2, PHKA1, PLCB1, PLCD4, POLA1, PRR32, SKIL, SKOR2, TRIP12, USP40, VSIR, WDR49, ZCCHC13, ZCCHC18, ZDBF2, ZNF639, ZNF711
Column: 41598_2024_71407_MOESM1_ESM.xlsx-HLMS13-Gene

Genes (26): ARAF, CAPN2, CDC42BPG, CDH23, CDH4, CIMAP2, CNOT12, CSMD2, DNA2, DRC11L, GIMAP7, HPX, KMT2C, LCOR, LIPN, LRFN4, LRP5, MYOM3, MYRF, OBSCN, OR4C15, SERPINA12, TOP6BL, TRIM3, TRIM8, ZNF425
Column: 41598_2024_71407_MOESM1_ESM.xlsx-HLRBS9-Gene

Genes (58): ADAM15, AHNAK2, ALG13, AMPD1, APOL5, ARHGAP30, ARHGEF11, BEGAIN, CCDC150, CFAP45, CLDN14, COL5A2, CRB1, CREB3L4, CT55, CXorf66, DMXL2, DNAI7, ERICH6B, EVI5, FLACC1, GPR88, GRIA3, GUCY2F, HEATR5B, IGDCC3, IRF2, KCNJ10, KIAA1549L, KIF26A, MAGEC1, MAST3, MT-CYB, MUC5B, ODF4, OSTM1, PDE4C, PDZRN3, PGAP1, PLCH2, PPP1R35, RAI2, RFPL1, SECISBP2L, SLC8A3, SP140, SPEG, STK11IP, SYNE2, TAS2R38, TMIGD3, TP73, TRIM48, TTN, ZFP36L1, ZFYVE26, ZNF132, ZNF446
Column: 41598_2024_71407_MOESM1_ESM.xlsx-HLMS34-Gene

Genes (40): ABCA13, AIRE, ATF1, CBR3, CEP135, COL18A1, COL6A1, DMD, DMXL2, ESPN, FBXO43, FBXO5, FRMPD4, FRYL, GP1BA, GPR78, HGF, HIPK2, KIF25, LILRB3, MOSPD2, MUC19, MZT1, NAB2, PADI4, PARP12, PF4V1, PKD1L1, PRAMEF12, REST, RPS4Y2, SENP5, SLC19A1, SLC2A5, SNRNP25, SRD5A3, TENT5D, UBN2, WDR91, XIAP
Column: 41598_2024_71407_MOESM1_ESM.xlsx-HLRBS1-Gene

Genes (40): ABCC10, ACAT2, ADCY2, AHCTF1, ASCC3, BLTP2, CCHCR1, CDH3, CHAMP1, DGKH, DHX16, DMD, DOK7, DYNC1H1, GPR143, HECA, HMX1, ID4, IGF2R, ITIH6, KIF26A, LHFPL5, MBTPS2, MT-CO1, MT-ND1, MUC22, NOX1, NSD2, NXPE2, PAPOLA, PLXNA2, SIM1, SMYD2, TCEAL6, TDRD9, TNFAIP3, USH2A, WDR20, ZDHHC11, ZNF672
Column: 41598_2024_71407_MOESM1_ESM.xlsx-HLMS40-Gene

Genes (43): ABCB1, ADAMTS14, ADGRV1, ANO10, B3GAT2, B4GALT4, BEND3, BROX, DDX11, DNAH6, DNAI7, KRT2, KRT83, KRTAP10-11, KRTAP13-4, LOXHD1, LRRK2, LYG1, MIA3, MSRB3, MT-CO1, MT-CYB, MT-ND4, MYRFL, NBN, NFE2L2, OLFML3, OR6C1, PCLO, PHIP, PPIF, PPIG, RAPGEF3, RNGTT, SGPL1, SKIL, SLC39A6, TBCE, TDRD6, TNS2, TPRX1, TRAF5, ZNF292
Column: 41598_2024_71407_MOESM1_ESM.xlsx-HLMS37-Gene

Genes (51): ABCA2, ANKRD17, AP4M1, ATOH8, BCAR3, BCDIN3D, CFAP65, CLEC16A, COL18A1, CTU2, CYP3A7-CYP3A51P, DOCK10, DRC7, FN1, FOXI3, FOXN1, FRRS1, GEN1, GREB1, HTR4, KCNA10, KCNC4, LAMA1, LAMB4, LMAN2L, LMTK2, LRRC37B, MTCL1, MUC12, MYO15A, MYO18A, MYOM1, NLRC3, OLFM1, OR4F6, OR8S1, PTPRM, RHBDD1, RIN3, SLC37A1, SLX4, SNRNP200, SPATA31C1, SPATA31D3, SPECC1, TSGA10, UBASH3A, UBN1, ZAN, ZNF423, ZNF718
Column: 41598_2024_71407_MOESM1_ESM.xlsx-HLMS05-Gene

Genes (33): ADPRM, CCN2, CEP43, COL1A1, DMD, DRC3, FBN2, FDFT1, FIRRM, GCM2, GJE1, GSDME, KIR2DL3, MROH9, MYO15A, NHSL1, PABIR3, PAPPA2, PAQR5, PLXNA2, RAI1, RPS6KC1, SEBOX, SNF8, TFDP3, THAP10, TMX4, TRAF5, TRIM48, TTLL6, UTP25, WFIKKN2, ZNF292
Column: 41598_2024_71407_MOESM1_ESM.xlsx-HLRBS17-Gene

Genes (49): ACBD4, APLN, ARHGEF12, ARMCX4, ASPG, BRCA1, CCER2, CFAP46, CLEC4A, CLSTN3, COL15A1, COL4A6, COL9A3, CYLC2, DHX8, DLG3, DNAI7, EPN3, FANCB, GPRASP1, HS6ST2, IGFN1, IKBKB, KIAA1614, KRT14, L1CAM, LYZL6, MBTPS2, MED24, MT-CYB, MUC4, NAV2, NUMBL, NXNL2, OLR1, OTOF, PLAT, PPP1R3F, PPP2R5C, PRKD2, RANBP2, TNFRSF1A, VWF, XYLT2, ZDHHC1, ZFHX4, ZNF281, ZNF383, ZNF449
Column: 41598_2024_71407_MOESM1_ESM.xlsx-SPK10-Gene

Genes (40): ACOT7, ADGRF3, AIFM2, ARHGAP4, CACNA1A, CBX7, CCHCR1, CLTCL1, CUL9, CYP2D7, DPRX, DRC1, DSC3, DSG4, ELOVL2, FBN3, FLNB, GAREM2, GPLD1, HADHB, IER2, KLHL38, LIMK2, NLRP12, OTOF, PAGE1, PCDH19, PKHD1L1, PRR14L, PSME4, RAB10, RERE, RGS12, SELENOI, SIGLEC8, SLC17A2, SLC2A5, SMARCA4, SREBF2, THADA
Column: 41598_2024_71407_MOESM1_ESM.xlsx-HLRBS11-Gene

Genes (19): ARHGEF6, C6, COL4A6, EHD2, FOXB2, HS6ST2, KIR3DL1, LONRF3, MAGEA6, MAGI2, MORC4, MT-ATP6, MT-ND2, NNT, PCLO, PEX1, SPMIP7, ZBTB10, ZFX
Column: 41598_2024_71407_MOESM1_ESM.xlsx-SPK15-Gene

Genes (26): ACSF3, AHCY, ALKBH2, ANKRD18A, AREL1, ARSF, BCAR1, CEL, HRCT1, MAP3K7CL, MORC3, MXRA5, MYRFL, NID2, NMRK1, PTGIS, PTPRQ, RPS24, SAMD4A, SH3TC1, STK39, SYNE1, TCHP, TGM2, TRAPPC2L, TSHZ2
Column: 41598_2024_71407_MOESM1_ESM.xlsx-HLRBS8-Gene

Genes (32): ANGPTL3, ANP32E, ARHGAP42, BIRC2, BNIPL, CDK4, EXPH5, GBP3, GRIA4, GYG1, HOOK1, HRNR, IFT80, KMT2B, KPNA4, LMNA, LRP1, MAG, MT-CYB, NFIA, NUDT7, NUDT9, NUP210L, PBXIP1, PCDHA10, PF4V1, RDX, SPATA31A7, TBC1D3, TMCC3, USP1, WDR75
Column: 41598_2024_71407_MOESM1_ESM.xlsx-HLMS39-Gene

Genes (24): CNGA2, DNAI7, DSTYK, EIF2D, EMC1, FAM3A, IGFN1, KCNH6, L1CAM, MINDY3, MRPS7, MRTO4, MT-CO1, MT-CO3, MT-ND1, NUP214, OR2AE1, PLXNA3, SERPINB4, SLC26A4, SYNGR2, TBX2, TMC8, UBR4
Column: 41598_2024_71407_MOESM1_ESM.xlsx-SPK3-Gene

Genes (35): ACAP1, ADAM22, ALS2CL, ANKRD26, ATP2A3, CDHR2, CUBN, CUX1, DNAH1, DPYSL4, EZR, FAM91A1, GIGYF1, HELZ2, HK3, HNRNPAB, HNRNPF, LAMA5, LMOD3, MECP2, MYH13, NEURL4, OGDHL, PHRF1, POLR2A, PRSS50, PWWP2B, RARRES1, RBM5, RMND5B, RNF44, SHISA5, SLC26A4, SPNS3, STRN3
Column: 41598_2024_71407_MOESM1_ESM.xlsx-HLMS10-Gene

Genes (59): BLK, CHI3L1, CNGB1, CNIH3, COQ8A, CR1, DCPH1, DOCK11, DOCK4, EIF2S3, ERAS, ESX1, FAM89A, FBXL13, FLNA, FRMPD3, GRIPAP1, GRPEL1, HERC4, IFT22, IGSF1, KCP, LGR6, LRP1B, LY6K, MAGEA11, MAGEL2, METTL2B, MT-ND1, MT-ND2, MYCT1, NEB, NHLRC4, NUP93, PIGR, PLEC, RBMXL3, RIBC1, RNASE13, SALL1, SH3KBP1, SLC26A4, SLC6A8, STAG3, STS, SUGCT, TAL2, TBC1D10B, TEX11, TG, TKTL1, TMEM225B, TONSL, TRIM67, USP17L1, WFS1, XPO6, ZNF16, ZNF705G
Column: 41598_2024_71407_MOESM1_ESM.xlsx-HLRBS20-Gene

Genes (32): ADAT2, ATP8A1, COX18, DAPK2, DPH1, DVL2, EZHIP, FAT1, FOCAD, GATB, LONRF3, LPA, MT-ATP6, MT-CYB, MT-ND2, MT-ND5, MYBBP1A, NDUFA1, PCDH19, PCLO, PF4V1, PHKA1, PLXNA3, PNCK, RAB33A, REPS2, SCARF1, SLC26A4, TLR10, VBP1, YBX2, ZBTB4
Column: 41598_2024_71407_MOESM1_ESM.xlsx-HLMS02-Gene

Genes (41): ADGRG2, AGRN, AIFM1, ATAD3B, CCDC27, CFAP47, CTSB, DDX53, EFHC2, ERI1, FNDC1, GPC5, IGF2R, ITPK1, MEGF6, MMEL1, MROH6, MT-ATP6, MT-CO3, MT-ND5, OBI1, OR4C11, PLEC, POLG, PPP1R3B, RAPGEF2, SERPINA11, SHLD1, SKI, SLC26A1, SLC26A4, SLC35G4, SLU7, SOD2, SYNE2, TAF1, WNK1, WRNIP1, ZCCHC18, ZFYVE26, ZNF34
Column: 41598_2024_71407_MOESM1_ESM.xlsx-HLMS12-Gene

Genes (24): ALG13, ANKRD65, ANKS6, DDX3X, DNAH1, FAM47A, FRRS1L, IQSEC3, ITIH4, KIAA0408, LIG3, MAGED1, MICAL1, MST1, MYH8, NCBP1, NISCH, PCDHGA6, PSD2, PXK, RRP9, SHROOM4, SLC26A4, STAB1
Column: 41598_2024_71407_MOESM1_ESM.xlsx-HLRBS19-Gene

Genes (43): ADAT3, ANK3, APC2, ARHGEF10L, ATP8B3, B3GNT4, CALHM2, CCDC15, CHAF1A, COL13A1, CPD, CTSZ, DDX21, DNAH10, FAM167A, FAS, HELZ2, HMGXB3, HPD, IFIT5, KCNQ2, LOXL4, LRRC43, MACROH2A2, MUC16, MYO15A, OR6T1, P2RX4, PIAS4, RP1L1, SLC26A4, SLF2, SORL1, STAP2, SYTL4, TAGLN, TCF3, TCOF1, TFB1M, WDR1, WDR45, ZNF561, ZNF831
Column: 41598_2024_71407_MOESM1_ESM.xlsx-SPK4-Gene

Genes (56): ALDH4A1, APBB1, APLP1, ASB11, BBS9, BCL9, BTNL8, CARS1, CCDC57, CENPU, DCAF8L1, DMD, DNAH7, DYRK1B, ECH1, ERCC6L, FCGBP, FRZB, GAPDHS, GUK1, IL1RAPL1, IQCN, IRAK3, KMT2B, KRTAP5-5, L1CAM, LELP1, LMOD2, MED12, MT-ATP6, MT-ND6, MUC2, MUC5AC, MUC5B, MYOZ2, NAP1L4, OR4N2, OR51E2, OR52E5, OTOG, OTUD6A, PODXL, PPP1R7, PTPN13, RPTN, SLC26A4, SOAT1, TBK1, TNPO3, TRPM5, USP53, UTRN, WDR87, ZNF546, ZNF571, ZNF648
Column: 41598_2024_71407_MOESM1_ESM.xlsx-SPK12-Gene

Genes (38): ABCA2, ARVCF, BAIAP2L2, BCLAF3, BNC2, BUB1B-PAK6, CABIN1, CNTRL, COL6A2, COX20, DGAT2L6, DNAI7, EP300, ITGAM, KDM5C, KIAA1671, LAMC3, MICAL3, NAV2, NCOA3, NOMO3, NOTCH1, PHF8, PNMA5, REXO4, RUBCNL, SACK1F, SARAF, SERINC3, SHC3, SLC26A4, SLITRK4, STKLD1, SYNM, TRAPPC2, TSPO, USP26, VSIG4
Column: 41598_2024_71407_MOESM1_ESM.xlsx-HLMS23-Gene

Genes (45): ACTL6B, ALPK1, ANTXRL, ARB2A, CAPNS2, CDH13, COX7C, DIO3, EPHA10, EPHB4, EPS15, ERICH3, FCSK, FLVCR1, GCC1, GIGYF1, GSDME, INF2, KIF26A, MFSD2A, MT-ATP6, MT-CO2, MT-CYB, MT-ND3, MT-ND4L, MT-ND6, MYO18B, NHSL3, NUP205, NUP98, PARG, POTED, PPP1R12B, PRKAG2, PTPRZ1, RHOBTB3, S1PR4, SF3A2, SLC26A4, SLC26A5, TMEM200C, USP17L7, VCAN, VWA5B1, ZDBF2
Column: 41598_2024_71407_MOESM1_ESM.xlsx-HLMS38-Gene

Genes (42): AGPAT3, ALG12, ATF7IP2, ATXN7L1, BCORL1, BSN, CCDC15, CFI, COL17A1, DGKQ, DMD, FAM120C, FAM47A, FAT1, IQCF5, LAMB4, MAGEB6, MT-ATP6, MT-CYB, MT-ND4, MT-ND4L, MT-ND6, MXRA5, NCAPH2, NDUFB11, PFKFB1, ROS1, RPL14, SH3KBP1, SLC25A19, SLC26A4, SLC5A10, SNX19, SREBF1, TFDP3, TKT, TRIM50, TRPV3, TTYH2, VCX3B, VPS26B, XPNPEP2
Column: 41598_2024_71407_MOESM1_ESM.xlsx-HLMS26-Gene

Genes (8): CHAT, DOCK11, EVPL, LAMA5, MT-CYB, MT-ND1, MT-ND5, TOR1AIP1
Column: 41598_2024_71407_MOESM1_ESM.xlsx-SPK13_hom-Gene

Genes (458): ABCA13, ABCA4, ABCA5, ABCB6, ABCC10, ABCG1, ABR, ABTB2, ACADVL, ACD, ACKR5, ACOT2, ACSM3, ACSM5, ACTBL2, ACTR5, ADAMTS1, ADAR, ADCY10, ADNP, AGPAT1, AGXT2, AKAP17A, AKAP9, AKR1C3, ALDH1B1, ANKK1, ANKRD24, ANKRD30B, ANKRD44, ANKRD9, APBB2, APC2, APOD, ARHGAP22, ARHGAP24, ARHGAP29, ARHGEF40, ASTN2, ATF7IP, ATG2A, ATXN3, AXIN2, B3GNT4, BARHL2, BCAM, BICDL2, BIVM, BLOC1S4, BOD1L1, BRF2, BSN, BTBD18, C10orf90, C12orf43, C1orf167, C5AR2, C5orf52, C6orf118, C8orf88, CABIN1, CACNA1G, CACNA2D4, CALML6, CAMSAP1, CAPRIN2, CARNS1, CASZ1, CBR4, CBY1, CCDC149, CCDC40, CCN2, CCSER2, CD101, CD200, CDC42EP4, CDH23, CDHR5, CDK15, CDK5RAP2, CEP152, CEP72, CFAP100, CFAP74, CHD6, CHRNA9, CHRND, CLIC6, CLUH, CNGB1, COL18A1, COL6A1, CORO2A, COX15, COX6B2, CPLANE1, CRACD, CREB3L1, CRYBG1, CSF3, CX3CR1, CYP2S1, CYP39A1, CYP4F12, CYTH4, DACT2, DDB1, DDN, DENND5A, DKK4, DMBT1, DNAAF3, DNAH17, DNASE2, DOCK8, DOCK9, DOP1A, DPH7, DPP10, DRC4, DROSHA, DUOX1, DYNC2I1, EEF1G, EFCAB5, EFEMP2, EFHC1, EFHD1, EIF3F, ELOA, ELOA2, ELP2, EPB41L5, EPPK1, EPS15L1, ERICH4, EVC, EXOC3L1, EXOC3L4, FAHD2B, FAM177B, FAM43A, FARP1, FGFR4, FGGY, FHIP1B, FHOD1, FLG, FOXO1, FOXS1, FREM2, FRMD8, GAREM1, GGNBP2, GJA8, GLT8D1, GOLGA3, GOLGA4, GOLGA6L2, GPATCH1, GPN3, GPR142, GPR152, GPR157, GRID2IP, GRIP2, GSG1L, GUCY2D, H2BC3, HAGHL, HAPLN2, HDAC6, HEATR5A, HEATR5B, HIC2, HPDL, HSP90AA1, HSPA1L, IDH3G, IFFO1, IGFN1, IGSF10, IGSF3, IKBIP, IL36R, INAVA, INTS2, IRX2, ITGA2, ITGAE, JMJD7-PLA2G4B, KANSL1L, KCNC3, KCNG4, KCNH2, KCNH6, KCNIP1, KHDRBS1, KIF16B, KIF25, KIF26A, KIF7, KLHL40, KMT2D, KMT2E, KNL1, KPRP, KRT15, KRT80, KRTAP1-1, KRTAP4-6, LATS1, LCE5A, LCOR, LDB3, LEF1, LIPT1, LMBRD2, LMF2, LRBA, LRRD1, LRRFIP1, LSR, LTBP2, MACROD1, MAG, MAGEB10, MCM6, MCRIP1, MCUB, MDN1, MED17, MEGF6, MET, METTL27, MFHAS1, MFRP, MICALL2, MILR1, MMP28, MOG, MPP2, MRTO4, MTSS2, MUC12, MUC17, MUC5AC, MVD, MVK, MXRA5, MYC, MYH11, MYLK2, MYLK4, MYO10, MYO15A, NAALADL1, NADSYN1, NDST3, NECAB2, NECTIN2, NEK1, NET1, NFE2L3, NHERF1, NKD1, NMD3, NOL6, NOP2, NOTCH4, NPHP3, NPHS1, NPR3, NPTX2, NRDE2, NSUN6, NUDT15, NXPE1, OAS1, OBSCN, OGFOD2, ONECUT3, OR10AD1, OR13D1, OR4L1, OR51B4, OR52E1, OR52J3, OR5AP2, OR6C3, PARD3B, PARP1, PCNX4, PCSK9, PDCD11, PDZRN4, PEX12, PGAM5, PGAP1, PHLPP1, PHTF1, PIAS2, PIBF1, PIEZO1, PIGG, PITPNM3, PLB1, PLCB3, PLCD4, PLCG1, PLEC, PLEKHA1, PLEKHA5, PLK4, PLSCR5, PLXNB2, POMT2, POT1, PPFIA1, PPP1R9B, PRAM1, PRKAA2, PRKAG3, PRRC2C, PRRG2, PRSS12, PTCHD4, PTGDR2, PTPN14, PTPRA, PTPRJ, PYHIN1, PYROXD2, QSER1, R3HDM2, RASEF, RASSF1, RECQL4, RFX2, RHBDD3, RHBG, RIN3, RNF213, RNF32, ROM1, RPAP3, RPN1, RPTOR, RPUSD3, RTN4, RYR2, SACK1E, SARDH, SCARF2, SCN5A, SEMA3E, SEMA4D, SETD6, SIDT1, SKA3, SLC12A1, SLC22A2, SLC29A4, SLC67A2, SMARCA4, SNAP47, SNX13, SNX8, SOBP, SORL1, SPATA17, SPINK8, SPIRE2, SRSF6, SSBP4, STARD9, STEAP3, STK32A, STON1-GTF2A1L, SUZ12, SYNE1, TBC1D12, TBC1D19, TBC1D9, TCHH, TDG, TDRKH, TENM2, TEP1, TFB1M, TICAM2, TJP3, TLN2, TM2D3, TM4SF18, TMC2, TMC4, TMEM200C, TMEM248, TNIP3, TNS2, TOM1L2, TONSL, TOX3, TP53RK, TPI1, TPR, TPTEP2-CSNK1E, TRAF3IP2, TRIM17, TRIM23, TRIM50, TRIOBP, TRIP4, TRIP6, TRMT44, TRPV5, TTBK1, TTC23, TTLL3, TYW1, UBXN6, UCP3, UGGT2, UGT2B7, USP34, UTP25, VAV2, VPS13A, VPS13C, VPS33B, VWDE, WDR49, WNK1, WNK2, WNT10B, WRAP53, XRCC3, ZBTB10, ZC3H7A, ZC3H7B, ZCCHC2, ZDHHC1, ZFR, ZMAT5, ZNF236, ZNF324, ZNF335, ZNF514, ZNF518B, ZNF541, ZNF556, ZNF57, ZNF607, ZNF727, ZNF749, ZNF782
Column: 41598_2024_71407_MOESM1_ESM.xlsx-SPK13_het-Gene

Genes (42): ABCA13, ARHGAP4, ARHGDIA, BRF1, CCDC40, CDC42EP4, CDK5RAP2, CEL, CEP170B, CSTF2, DAB2IP, DNAH17, ENGASE, ETFA, FES, GOLGA6C, HDX, KIF19, KIF7, KLHL4, MARK3, MT-ND2, NCBP2L, NRK, PACS2, PHEX, PLXNB3, RBMXL3, SHROOM4, SLTM, SPAG9, STARD8, STOML1, TECPR2, THSD4, TLN2, TMEM214, TMLHE, TNRC6C, TRMT61B, USH1G, XDH
Column: 41598_2024_71407_MOESM1_ESM.xlsx-HLMS14-Gene

Genes (44): ABCF1, ADAM20, ARID1B, ATP8B4, B3GNT8, BLTP2, BTBD2, C6orf141, CACNB2, CDK5RAP3, CGN, CMPK2, DNAH3, ENPP4, EZH1, FCGBP, FLCN, FOCAD, HEXIM2, HLA-DRA, MASTL, MT-CO1, MUC22, MYBBP1A, MYO5C, NRTN, NUFIP2, OTOA, PRR22, PTCHD4, RANBP9, REXO1, RUSF1, S1PR4, SASH1, SLC12A1, SLC28A2, STARD9, TCF12, TDRD6, TNFAIP1, TP53I13, VEGFA, ZNF850
Column: 41598_2024_71407_MOESM1_ESM.xlsx-HLMS33_hom-Gene

Genes (376): A4GNT, AADACL4, ABCA6, ABCC6, ABHD16B, ABL1, ACKR3, ACOT12, ADAD2, ADAM8, ADAMTSL4, ADAT1, ADGRG6, ADH5, ADNP2, ADRA1A, AGBL3, AGBL5, AGPAT5, AGXT, AHCYL1, AIRIM, AK7, ALDH9A1, ALX1, ANKRD29, ANKRD36C, ANO7, APOA4, ARHGEF18, ASIC3, ASMTL, ASTL, ATP11A, ATP2C2, ATP5PD, ATP5PF, ATP6V0A4, ATP8B1, ATXN2, AVPR1B, AZGP1, B3GALT5, BICDL1, BIN1, BMS1, BRD1, BRINP1, BSND, C16orf96, C1orf141, C4orf54, C5orf15, CADPS, CAPN14, CAV2, CBX2, CCDC141, CCDC18, CCDC40, CCM2, CD207, CD44, CDCA7L, CDH23, CDH5, CEBPZ, CECR2, CENPE, CEP290, CERCAM, CFAP221, CFHR5, CHD5, CHD7, CHST9, CIMIP2A, CLEC1A, CNOT1, CNTNAP2, COG3, COL4A3, COL5A3, COL7A1, COQ4, CPA4, CRYGN, CT47B1, CTAGE15, CTSD, CUX1, CXorf66, CYP11B1, DBF4, DBH, DCAF8L2, DCLRE1A, DDX6, DGKG, DNAAF8, DNAH1, DNAH10, DNAH14, DNAH6, DNAI7, DNMT3B, DYTN, ECM1, EDEM1, ELP3, EMG1, EPB41L2, EPB41L3, ERN1, EVPL, F2RL3, FAHD2A, FAM13A, FAM181B, FAM209B, FAM234B, FAS, FASTKD2, FBXW8, FER1L6, FGF10, FHIT, FHOD3, FKTN, FLACC1, FLG, FNIP1, FOCAD, FOXB2, FRMD4B, FRY, GALC, GFI1, GLYAT, GLYCTK, GMEB1, GOLGA2, GPM6B, GPSM1, GRM6, GTF3C5, H6PD, HECTD1, HELLS, HEXA, HGF, HMG20A, HOXD8, HRH3, HRNR, HSCB, IFI30, IFT57, IGFN1, IGSF11, IL16, IL17RC, INHA, INPP4A, INPP4B, INSYN2A, INTS13, INTS15, INTU, IRF8, IRGM, ITGB4, ITPRIPL1, KANK2, KCNB1, KCNH6, KCNU1, KDM2B, KDM7A, KIF14, KIF20A, KIF4B, KIF5B, KIF7, KLHDC4, KLHL25, KLRF2, KRTAP12-2, KSR2, LAMA4, LCORL, LIPG, LRBA, LRFN4, LRRC8A, LRRD1, LRRIQ1, LRRK2, LRRTM3, LSMEM2, LZTR1, MAGEB5, MAMDC4, MAN1B1, MAN2B1, MAP7D1, MAPK15, MCM5, MCM9, MDN1, MECR, MED12L, MERTK, MET, METTL21C, METTL24, MID2, MKNK1, MPZL2, MRC2, MROH7, MROH9, MRPS6, MSH3, MST1R, MTBP, MUC16, MVB12B, MYH9, MYOM1, NCKAP5, NCOA4, NDUFA10, NECAB2, NFXL1, NICOL1, NINL, NKX6-1, NLRC3, NMNAT2, NOS3, NR5A1, NRG2, NUDT9, NUTM2G, NXT2, OBSCN, OPCML, OPLAH, OR4K2, OR51B2, OR9A2, OSBPL2, OTOG, OTUD5, P2RY1, PADI1, PCDHGA10, PCDHGA6, PCDHGA8, PDE6C, PDGFRB, PDIA2, PDX1, PERM1, PGA5, PGP, PIEZO1, PITRM1, PKD1L2, PKP1, PLB1, POLG, POLR2K, POU6F2, PRDM10, PRF1, PROSER1, PSEN2, PSMC1, PTCH2, PTPN22, PTPRT, PXMP2, RABGAP1L, RANBP2, RBM10, RBMS3, RGL3, RRP1B, RSL1D1, SACS, SAMD1, SCN9A, SDF4, SEC31A, SEMA7A, SENP2, SERINC2, SFTPB, SGO2, SH2B3, SH3TC1, SHARPIN, SHISA7, SHROOM3, SI, SLC19A1, SLC2A7, SLC37A3, SLC38A12, SLC4A11, SLC5A12, SLCO4A1, SNAPC4, SPICE1, SPOCD1, STKLD1, STRIP1, STX3, SUSD4, SYDE2, SYMPK, SYT5, SYT8, TAF6, TAL1, TAS1R1, TBATA, TENM4, TENT5A, TENT5B, TEP1, TIGD5, TIMM17B, TMED10, TMEM59, TMPRSS11E, TNRC18, TONSL, TPI1, TPRX1, TRAF2, TRIM50, TRMT10C, TSPAN11, TTC7A, TTLL10, TTLL8, TUBB3, TXNRD3, UGGT1, USH2A, USP24, USP28, USP45, VCX, VIPAS39, VPS13B, VWF, WFS1, WWTR1, XIRP1, XIRP2, ZBTB49, ZBTB6, ZDHHC24, ZFAT, ZFP41, ZFPM2, ZNF169, ZNF185, ZNF627, ZNF667, ZNF678, ZNF786
Column: 41598_2024_71407_MOESM1_ESM.xlsx-HLMS33_het-Gene

Genes (14): ARHGEF1, CC2D1A, CEP89, CRTC1, CXorf38, GHITM, IL12RB1, NWD1, PRODH2, ROBO1, SLC4A7, TACR2, WDR62, ZNF30
Column: 41598_2024_71407_MOESM1_ESM.xlsx-HLMS09_hom-Gene

Genes (432): ABLIM3, ACACB, ACAN, ACSM5, ACY3, ADCY3, ADCY7, ADGRG1, ADGRG4, AEBP1, AGR2, AHNAK2, AIRE, AKAP1, AKAP6, AKR1C2, ANAPC1, ANKRD1, ANKRD12, ANKRD28, ANKRD30B, ANKS6, APOB, APOBEC3F, AR, ARFGEF1, ARFRP1, ARHGAP11A-SCG5, ARHGEF28, ARID2, ARL9, ARMC5, ARMCX4, ARSA, ASCC3, ATAT1, ATP6V1B2, BKGD, BLTP1, BNIPL, BPIFB4, BRCA1, BRCA2, BRD10, BRMS1, BTBD18, C16orf86, C16orf95, C1orf87, CACNA1B, CACTIN, CAPN9, CC2D2B, CCDC150, CCDC154, CCDC171, CCM2, CCNF, CDC7, CDH26, CDHR2, CDK17, CDT1, CELF5, CENPF, CES4A, CFAP61, CFAP97, CGN, CHD9, CHGA, CHL1, CLDN3, CLEC14A, CLN6, CLRN3, CNOT12, CNTLN, CNTNAP4, COCH, CRACR2A, CRIP1, CROT, CRY2, CUL7, CUX1, CUX2, CYP51A1, DCC, DCUN1D4, DDIT3, DDX41, DENND4B, DGKK, DLEC1, DMXL1, DNAH8, DNAI3, DOCK8, DOK7, DRGX, DSCC1, DSG4, DST, E4F1, EBP, EFCAB5, EFHC1, ENGASE, EPB41, EPN3, EPS8, ERBB4, FAM221B, FAM47B, FANCM, FBN3, FBRS, FBXL6, FBXO48, FER1L6, FHIP2B, FICD, FKBP15, FLG, FLNC, FMO3, FNDC1, FRYL, FXYD2, G3BP1, GABRR2, GARIN6, GCNT2, GGA1, GLMN, GNPAT, GNPTG, GOLGB1, GPRIN1, GRID2, GRIN2B, GRN, GSE1, H1-8, HDGFL1, HELZ2, HERC2, HES5, HGFAC, HIVEP2, HLA-DPB1, HSPD1, HSPH1, HTR2C, HTRA3, ICAM1, IFNA7, IFT80, IGF1R, IGF2BP2, IL22RA1, INMT, INSM1, IQGAP2, IQSEC1, IST1, IZUMO2, KCNMB4, KCP, KIF21B, KIF2B, KIR2DL3, KLHDC7B, KLHL28, KLHL4, KLK3, KMT5B, KPNA7, KRABD3, KRT26, KRT77, KRTAP4-11, KY, LAIR1, LAMA5, LBX2, LEPR, LGSN, LILRB2, LOC112267881, LRRC56, LSS, LYZL6, MAD1L1, MADCAM1, MAGEA8, MAPK11, MASP1, MCPH1, MEIS2, MFN2, MFSD6, MMP24OS, MORN1, MPZL3, MRE11, MROH2A, MROH7, MROH9, MRTO4, MSH3, MTBP, MTMR9, MTRFR, MUC17, MUC6, MYCL, MYF5, MYH10, MYH14, MYLK, MYO1H, MYO5B, MYOG, MYRFL, NALF2, NARS2, NBAS, NBEA, NBEAL2, NDUFB1, NECTIN1, NEDD1, NEK1, NEMP1, NEURL4, NFATC1, NHERF2, NINJ1, NLRP11, NLRP2, NLRP5, NOD2, NOL11, NOL12, NOL4, NOSTRIN, NOTCH2, NPNT, NRTN, NUAK2, OBSCN, OGDHL, OGFR, OR10G6, OR13C4, OR1Q1, OR4D5, OR5D14, OR6C74, ORAI3, OVGP1, PAK5, PAM, PANX1, PAPPA, PAPSS1, PCDHB13, PCDHGA1, PCDHGA12, PDCD1, PDE1B, PDE6A, PEDS1, PHAF1, PIAS3, PIGM, PIK3C2G, PISD, PIWIL4, PKLR, PLA2G7, PLBD2, PLCXD2, PLEC, PLEKHG7, PLXNC1, PNKP, POC1A, PODXL, POPDC2, POSTN, PPFIA1, PPFIBP2, PPP1R14D, PPP2R2C, PRAM1, PRB1, PRG4, PRRC2A, PRTN3, PSMB5, PTCH1, PTPRJ, R3HDM2, RAB5C, RABEPK, RAD52, RAPH1, RASAL2, RBCK1, RBMXL3, REC8, RELN, REV3L, RGS12, RIPOR3, RNF141, RNF223, RNGTT, RPGRIP1, RPL3L, RPP40, RPS27L, RRBP1, RRS1, RTN4RL1, SAC3D1, SACK1H, SAE1, SELENOO, SERPINI1, SETD1A, SGPP1, SGSH, SHD, SHROOM2, SIGLEC1, SLC18A1, SLC24A1, SLC28A1, SLC34A3, SLC46A1, SLC4A2, SLC9C1, SMARCA4, SMC4, SMG1, SMIM24, SMPDL3A, SNX20, SORCS1, SP4, SPATS2, SPNS3, ST6GAL2, STK36, SUSD1, SVEP1, SYNC, TAAR6, TAB1, TAF1A, TAGAP, TBC1D10B, TCHH, TDRP, TELO2, TENM2, TERF2, TFAP2C, TFCP2L1, THEM4, THSD4, TMEM177, TMEM38B, TMEM94, TMPRSS4, TNNC1, TOP1MT, TOX4, TRAK1, TRAPPC12, TRIM10, TRIM22, TRIM32, TRIM41, TRIM59, TRIP4, TRMT5, TRPM2, TSEN2, TSHR, TTC27, TTC4, TTLL1, TTLL5, TTN, TVP23C-CDRT4, UBA7, UGT8, UNC80, UPB1, USP12, USP17L7, USP6NL, UTP20, VANGL1, VIL1, VWA2, WDR81, WEE2, WNK1, WNK3, XAB2, YTHDF1, ZAN, ZBTB47, ZC3H7B, ZDHHC5, ZNF106, ZNF189, ZNF317, ZNF33B, ZNF354B, ZNF418, ZNF521, ZNF784, ZNRF2, ZSCAN30, ZYX
Column: 41598_2024_71407_MOESM1_ESM.xlsx-HLMS09_het-Gene

Genes (17): ADGRF4, ARFGEF3, CDC42BPA, DEFB113, DMXL2, GLDC, GLIS3, HHIPL1, HIVEP2, MT-CYB, MT-ND1, MT-ND2, PARD3B, PCDH18, RPS3A, TDRD6, ZNF224
Column: 41598_2024_71407_MOESM1_ESM.xlsx-IPK1_hom-Gene

Genes (485): A2ML1, ABCC12, ACKR1, ACKR5, ADAD2, ADAM12, ADAM28, ADAMTS2, ADGRA3, ADGRG4, ADORA2B, AFG1L, AGAP2, AGL, AGRN, AKR1B15, ALG8, ALOX5, AMY2B, ANAPC11, ANKFN1, ANKFY1, ANKIB1, ANKRD28, ANKRD9, ANKS1B, ANKZF1, ANXA7, AP4E1, AP5S1, APC2, APOB, ARHGAP26, ARHGEF11, ARID1B, ARK2C, ARL8A, AS3MT, ASB13, ATAD5, ATN1, ATP2B4, ATP5MJ, ATP6AP2, BAIAP2, BCLAF1, BMP1, BMP15, BNIP5, BPNT1, BSN, BTN3A1, BUD23, C17orf75, C1orf159, C22orf23, C2CD4C, C2orf72, C5, C5orf34, C8orf88, CACNA1A, CACNA1C, CACNA1E, CALCOCO1, CAMKK2, CAPN13, CAPN5, CCDC157, CCDC171, CCDC8, CCNL2, CCPG1, CD177, CD40, CDH19, CDH4, CENPE, CENPF, CEP120, CEP170, CEP41, CES1, CFAP54, CFAP58, CFAP74, CHD1L, CHML, CHORDC1, CHST12, CILP, CKB, CLEC4E, CLEC4F, CLINT1, CLN8, CLUH, CMTM6, CNTFR, CNTN2, COL21A1, COL23A1, COL4A3, COL6A3, COX18, CPB1, CTNND1, CYP2B6, CYP2W1, CYP4A22, CYP4F8, CYTIP, DDN, DDX31, DDX51, DDX59, DGLUCY, DIP2A, DIP2B, DLG3, DLST, DMD, DMPK, DNAH11, DNAH12, DNAH3, DNAH9, DOLK, DPAGT1, DPF1, DPP9, DUS3L, DYNC1LI1, DYSF, DZANK1, DZIP1, EDF1, EEF2K, EFCAB6, EFCC1, EHBP1L1, EHHADH, ELP3, EMC10, ENAH, ENO4, ERAP1, ERCC3, ERVV-2, ETV7, EVC2, EXOC3, FAAP20, FAM131C, FAM135B, FAM187A, FAM234B, FAM240A, FAM47C, FANCA, FANCD2, FAT4, FCHO2, FCN1, FES, FHAD1, FHOD3, FKBP10, FLAD1, FLNB, FLT3, FLT4, FMNL3, FOCAD, FOXE1, FREM3, FRMD1, FRMPD2, FRMPD4, FRYL, FUT6, FYCO1, GALNT11, GARNL3, GBE1, GCNT7, GIGYF2, GJD4, GLTP, GNA11, GNG8, GOLGA1, GOLGA6L2, GPATCH3, GPR183, GRAMD2B, GRB10, GRIN3B, GSTO2, H1-3, HHAT, HIF1A, HIVEP3, HK3, HMCES, HMCN2, HMGN1, HPX, HS3ST3B1, HSF2, IFRD2, IFT140, IGBP1, IGDCC4, IGFBP7, IGSF3, INAFM2, INTS13, IPO13, IRF8, IRS2, ISYNA1, ITGA7, ITIH6, ITSN2, KANK1, KANSL1, KCTD17, KDM5C, KIAA0586, KIF11, KIF19, KLC4, KLF6, KLHDC7B, KLHL1, KLRF2, KMO, KRT14, KRT77, KRTAP4-12, LAMA1, LAMA3, LETM2, LILRA4, LILRB1, LIPK, LMO7, LMTK1, LOC102724159, LOXL4, LRP2, LRTM3, LSR, LTN1, LUM, MACF1, MAGED2, MAGEE1, MAMLD1, MAP1B, MBD6, MCCC2, MGAM, MINDY1, MMP17, MOAP1, MOCS3, MRPL20, MRTFA, MTHFS, MTMR10, MTMR11, MUC12, MUC16, MUC19, MUC4, MUC5B, MYADML2, MYH3, MYLK2, MYOZ1, MYOZ2, N4BP2L1, NAA16, NANOS3, NBPF15, NCOR2, NDC80, NEO1, NFAT5, NGEF, NOTCH3, NOTCH4, NPHP3, NPHP4, NR2E3, NRAP, NSUN2, NUDT17, NYNRIN, OASL, OCA2, OR4A16, OR4C5, OR52E5, OTOG, OTOP2, PALD1, PANX3, PAPLN, PBXIP1, PCNT, PDE6A, PDHB, PDIA2, PEX1, PEX10, PGBD1, PHF21B, PHF3, PLA2G2A, PLCG2, PLEC, PLEK2, PLEKHA4, PLEKHA6, PLEKHD1, PLEKHN1, PLXNB2, PODNL1, POF1B, POLA1, POLM, POU4F1, PPDPFL, PPP2R1B, PPP2R5C, PRELP, PRKAA2, PRPF19, PRRC2B, PRRG3, PSMD1, PTF1A, PTPN21, PTPRH, PTPRM, PTPRQ, PUM1, RAB26, RAD21L1, RAD51B, RAP1GAP, REDIC1, REV3L, RFX7, RIMKLB, RIOK3, RNF180, ROBO2, RORC, RRP7A, RRP9, RTP4, RUBCNL, SALL4, SAMD7, SARAF, SAXO1, SBF2, SCUBE2, SDHC, SDK1, SDR39U1, SEC14L5, SEMA6B, SF3B3, SFRP2, SGSM1, SIGLEC1, SIM2, SIN3A, SLC10A7, SLC22A15, SLC22A24, SLC25A37, SLC2A10, SLC3A2, SLC5A9, SLC6A19, SLCO1C1, SLCO5A1, SLK, SLX4, SMC4, SMG1, SOX21, SPAG1, SPATA25, SPATA31C2, SPATA31H1, SPATC1L, SPI1, SPINDOC, SQLE, SRCAP, SREBF1, SRRM3, SSC4D, SSH1, SSX3, SSX7, SV2A, SYNC, SZT2, TAF4, TBC1D15, TBK1, TENM1, TERB1, TFAP2C, THAP3, THRAP3, TICAM2, TJP2, TMCO4, TMEM132D, TMEM161B, TMPRSS15, TNRC18, TP63, TRAPPC9, TREH, TRMT112, TRPM2, TRPM4, TRPM5, TSHZ1, TSPOAP1, TTLL4, TTN, TTYH2, TUBGCP6, TUFT1, TUT4, TXLNA, TYK2, UEVLD, UGCG, UNC13C, UNC45B, USH2A, USP4, USP40, VAX1, VCX3A, VSIG4, WBP1, WDFY4, WDR11, WFDC8, WHRN, WSCD2, XAB2, XIRP2, XRN2, ZC3H18, ZDHHC24, ZFP36, ZFP69B, ZFPM2, ZNF100, ZNF124, ZNF154, ZNF195, ZNF236, ZNF354C, ZNF398, ZNF407, ZNF438, ZNF474, ZNF629, ZNF638, ZP2
Column: 41598_2024_71407_MOESM1_ESM.xlsx-IPK1_het-Gene

Genes (23): ARHGAP17, CD68, COG7, DMD, DNAH3, EML6, EZHIP, FAM222B, FBRS, FLNA, KDM6B, MID1, MT-ATP8, MT-CO3, MT-ND5, NLGN3, OR52R1, PHF6, PHKA1, SMG6, SREBF1, STPG4, SYTL5
Column: 41598_2024_71407_MOESM1_ESM.xlsx-HLMS15_hom-Gene

Genes (440): AANAT, ABCB10, ABCC3, ABCG8, ADAT1, ADD1, ADGRE2, ALDH8A1, AMPD1, ANHX, ANKRD16, ANKRD2, ANO7, ANXA11, APLP1, APOBEC3F, AQP12A, ARAP2, ARHGAP19, ARHGAP33, ARHGEF28, ARID1A, ARMC2, ARMH3, ASPM, ATG16L2, ATP1A4, ATP2A2, AVEN, B3GNT8, BICRA, BPTF, BRD10, C16orf96, C19orf25, C1QL1, C1S, C22orf39, CAMSAP1, CAPN15, CCDC158, CCDC24, CCER2, CCIN, CCN4, CCNE2, CCNT2, CDC25C, CDC27, CDH17, CEACAM4, CENPC, CEP126, CEP162, CES1, CFAP46, CFAP58, CFHR4, CHD1L, CHD7, CHN1, CHTF8, CLINT1, CLPTM1, CNGB1, CNTN2, CSH1, CSMD3, CSTPP1, CUZD1, CYC1, CYP2A7, CYP2C19, DAB1, DCTN1, DDHD1, DDX50, DDX54, DEPDC1B, DGKA, DHRS11, DHRS3, DHX34, DHX58, DIAPH1, DLC1, DNAAF2, DNAH1, DNAH10, DNAH14, DNAH6, DNAJC16, DNTTIP1, DOCK2, DOCK4, DPP7, DRGX, DYNAP, DZIP3, EBF4, ECM2, EHBP1, ELF5, ELOVL2, ENAM, EPHB1, EPPK1, EPX, ERC1, ERCC4, ERICH1, ESS2, EXT1, EYA1, EZR, FAM13A, FAM186A, FAM193A, FAT1, FBXW7, FCGR3A, FLVCR2, FNDC3B, FNIP1, FOXD2, FOXM1, FOXP2, FRAS1, FSIP2, GALNT17, GAN, GARIN2, GHSR, GIGYF1, GJB2, GJC2, GLB1L3, GLI1, GPD1, GPR176, GPR179, GPR83, GRB10, GRID1, GSN, GUCY1A1, HAO1, HAP1, HCRTR2, HDAC9, HECW1, HFE, HK3, HMCN2, HNRNPU, HOGA1, HOXD8, HSPG2, HTRA2, HYDIN, IARS1, IGF1R, IGFN1, IGSF10, IL12RB2, INCENP, INSM1, INTU, IQSEC3, IRF2BPL, ITGA3, ITGAV, ITGB4, KAT2A, KCNIP3, KCNU1, KDM2B, KIF26A, KIFC1, KLHDC7A, KLHL41, KLHL5, KMT2A, KMT2C, KNTC1, KPRP, KRT10, KTN1, LARGE2, LCA5L, LDLR, LEMD3, LIM2, LIN7B, LMTK1, LRP6, LRRC26, LRRD1, LRRIQ1, LTBP4, LYST, MAGI1, MANF, MAPK8IP1, MATR3, MBOAT7, MCM10, MCM4, MCOLN1, MCU, MECR, MEIS1, MEX3D, MGAT4B, MIA3, MIB2, MICALL1, MMP24OS, MPEG1, MPP3, MROH2A, MROH6, MROH7, MTHFD1L, MTMR9, MUC12, MUTYH, MYCBPAP, MYH14, MYH9, MYO5B, N4BP2, N4BP2L2, NACAD, NANOGP8, NBPF10, NCOA6, NDUFB7, NEB, NOL11, NPEPL1, NPIPB2, NTN1, NTS, NUFIP1, NUMBL, NUP107, NUP188, NUP210L, NUP58, OBSCN, ODF1, OPN1SW, OPRM1, OR12D3, OR14J1, OR2J1, OR4K5, OR4M1, OR4M2, OR5A2, OR5AC2, OR5D16, OTUB1, P2RX6, P4HTM, PADI3, PAOX, PCDHB2, PCDHGB1, PDE4B, PDE5A, PDE6B, PDS5A, PDZD7, PER1, PEX6, PHOSPHO1, PIEZO1, PKD1, PKD1L1, PKM, PLA2G4C, PLCG2, PLEC, PLEKHG7, PLOD1, PODNL1, POFUT2, POGZ, POLK, POM121C, POP1, PPARGC1B, PPM1G, PPM1N, PPP1R2B, PPP1R35, PRDM13, PREX2, PRG4, PRKCQ, PSG8, PTPRK, PVRIG, PXN, RAD21L1, RAD51AP2, RARA, RAX2, RECK, RELN, REXO1, RHOT2, RIPOR3, RNF168, RNF169, RP1, RP1L1, RRS1, RSPH10B, RUBCNL, RXFP1, SCEL, SDK2, SEMA6A, SERPINA1, SETDB2-PHF11, SH3BP5L, SH3GL2, SH3TC1, SHANK2, SHANK3, SHROOM1, SIGLEC12, SLC26A8, SLC27A2, SLC28A1, SLC2A8, SLC35E3, SLC35G3, SLC35G4, SLC5A5, SLC6A13, SLFN14, SLIT3, SLX4, SMC4, SMG7, SNTN, SPATA31A7, SPDYE4, SPDYE5, SPG7, SPIDR, SPTA1, SRP14, SRRM4, ST18, ST6GALNAC5, STMND1, STX16, SUMO4, SUSD4, SYCP2, SYNE3, SYNPO2L, SYT4, SZT2, TAF1L, TARS1, TARS3, TBC1D9, TCTN3, TDG, TEX35, TFRC, TGM5, THEMIS, THNSL2, TIGIT, TJP2, TM4SF4, TMEM17, TMEM183A, TMEM278, TMPRSS13, TMPRSS9, TMT1A, TP53BP1, TPSG1, TRANK1, TRAPPC11, TRIM17, TRIOBP, TRMT10B, TRMT44, TROAP, TRPM3, TRPS1, TRPV4, TSC2, TSC22D2, TTC39B, TTLL10, TTLL5, TTLL6, TTN, TTR, TYK2, UBAC1, UBIAD1, UNG, USP3, USP35, USP40, USP50, WDR88, WDTC1, WWC1, WWOX, YIF1A, ZBTB8B, ZC3HAV1, ZDHHC4, ZGRF1, ZHX3, ZMYM5, ZNF222, ZNF431, ZNF609, ZNF7, ZNF700, ZNF710, ZNF717, ZNF793, ZNF831, ZNF850, ZNFX1, ZSWIM4
Column: 41598_2024_71407_MOESM1_ESM.xlsx-HLMS15_het-Gene

Paper: PMC11399343 (part 1 of 3)
